Source: Rummagene, which extracts columns of genes from supplementary tables. Genes are given as human symbols even where the study used another organism, and not in the table's order.

Genes (64): IKZF3, PACSIN1, DLX6, IVL, RELN, TRPM6, HOXB9, TIFAB, GZMM, CD79A, B3GNT6, PYHIN1, ASCL1, TMEM92, PLEKHB1, CYP27C1, DIO3, DTHD1, CALCA, FCRLA, HFM1, PTPRQ, DPEP1, NR2E1, OR51E1, SPIB, SLC19A3, HOXB8, MMP13, NLRP6, TNFRSF17, CCDC158, SCARA5, FASLG, NCAM2, FLG, PLN, IFNG, GLDC, ZNF648, CXCL1, DIO2, VWA3A, HIF3A, ZBED2, KLRB1, NTM, PI16, IBSP, BLK, VPREB3, NKX3-2, APCDD1L, FOXA1, SYN2, TNIP3, ZBBX, CORIN, TRAT1, KERA, LEP, CD19, ASTL, CCR4
Column: Table_7.xls-Sheet1-Unnamed_9
Caption: total of 191 unique regulatory axes in 11 cancer types. (FDR<0.1; adjusted R2 >0.1, **Supplementary Table S7**)  Click here for additional data file

Paper: PMC7604522
